Paper: PMC12022642
Source: Rummagene, which extracts columns of genes from supplementary tables. Genes are given as human symbols even where the study used another organism, and not in the table's order.

Column: mmc1.docx-0-Oligonucleotides_for_shRNA_1; mmc1.docx-0-Oligonucleotides_for_shRNA_2
Genes (25): TLE4 ATRX FOXA1 HDAC8 CBX7 PHF21A TET1 HDAC7 NSUN6 HDAC4 ING4 BAZ2B HDAC2 HDAC3 GAPDH EZH1 CHD1L A1CF HDAC9 EYA1 MST1 HDAC5 MBD5 HDAC1 CHD2
